Paper: PMC9113293 (part 3 of 4)
Source: Rummagene, which extracts columns of genes from supplementary tables. Genes are given as human symbols even where the study used another organism, and not in the table's order.

Column: DataSheet_3.xlsx-Table_S3_MGCS2_del_genes-1p36_11
Genes (265): AKR7A3 RAP1GAP RSRP1 MFAP2 KHDRBS1 IL22RA1 RCC2 MAN1C1 ECE1 PITHD1 PHACTR4 FABP3 MICOS10 EFHD2 RCC1 NECAP2 AGMAT GALE MARCKSL1 PLEKHM2 LACTBL1 HMGB4 ZNF362 HTR6 DNAJC8 PLA2G2A PAQR7 SNRNP40 PLA2G5 MICOS10-NBL1 A3GALT2 KDM1A STMN1 PLA2G2D FAM43B CELA2B LIN28A HP1BP3 SELENON SH3BGRL3 ZBTB8B EPHA8 YTHDF2 CTRC CCDC28B NR0B2 DNAJC16 GMEB1 SPOCD1 SH2D5 SERINC2 OTUD3 CASP9 AUNIP C1QC TSSK3 IFI6 PTAFR RHCE SYF2 AK2 CLCNKA TMEM234 HDAC1 NBPF3 SLC30A2 ZCCHC17 TINAGL1 ACTL8 EYA3 DDOST ALDH4A1 PADI1 EIF4G3 KDF1 LAPTM5 ATP5IF1 IQCC ZNF683 ID3 CELA2A CD164L2 THEMIS2 SPEN FAM110D TRIM63 ARID1A RAB42 TAF12 NHSL3 HPCA HMGCL PLA2G2E S100PBP CDC42 CEP85 CPLANE2 ELOA RUNX3 WASF2 TCEA3 NBPF1 LCK ASAP3 FNDC5 CNKSR1 ZSCAN20 PHC2 UBXN11 WNT4 EPHB2 E2F2 TMEM82 NIPAL3 AZIN2 ZBTB8A SMPDL3B CDA CNR2 STPG1 RHD PADI6 C1QB XKR8 TRNAU1AP HSPB7 ATP13A2 FAM76A NCMAP PAX7 GRHL3 SYTL1 MECR IGSF21 PADI4 NBL1 FBLIM1 PAFAH2 MAP3K6 UBR4 FGR STX12 CLIC4 ZNF436 PINK1 PLA2G2C CATSPER4 CELA3B KIF17 SLC9A1 SPATA21 FHAD1 CD52 CELA3A RPL11 MATN1 HMGN2 LUZP1 PIGV PPP1R8 IFNLR1 ADGRB2 PADI2 ZBTB17 FCN3 PTPRU TXLNA RNF19B NKAIN1 CLCNKB YARS1 BSDC1 ZBTB40 SRARP CRYBG2 VWA5B1 LDLRAD2 PDIK1L SRSF4 AHDC1 PLA2G2F FAM131C MED18 SESN2 TMEM200B GPN2 RPS6KA1 TMEM39B LDLRAP1 HTR1D ARHGEF10L EPB41 DDI2 ARHGEF19 PNRC2 FUCA1 PEF1 FAM229A IFFO2 SYNC SLC66A1 UBXN10 CAMK2N1 HSPG2 SLC25A34 TEX46 EXTL1 TMEM51 TMEM222 CAPZB PUM1 ZNF593 GPR3 TMEM54 KPNA6 EMC1 MTFR1L SFN WDTC1 SRSF10 KLHDC7A EPHA2 CROCC UQCRHL FBXO42 CSMD2 TRIM62 TAS1R2 LYPLA2 EIF3I TENT5B SDHB FAM167B PTP4A2 RPA2 NUDC ALPL C1QA RCAN3 MYOM3 TSLIG1 RNF186 DCDC2B USP48 PADI3 COL16A1 ZDHHC18 SZRD1 MUL1 AKR7A2 DHDDS SDC3 TMCO4 HNRNPR RBBP4 SRRM1 KAZN HCRTR1 MRTO4 MACO1 TRNP1 AKR7L TMEM50A OPRD1 GPATCH3

Column: DataSheet_3.xlsx-Table_S3_MGCS2_del_genes-15q15_1
Genes (418): ATP10A OAZ2 TUBGCP4 DTWD1 OCA2 DUOXA1 KATNBL1 DUT HDC CHRM5 FMN1 EMC7 GCOM1 RAD51 RBPMS2 SHF LMAN1L NIPA2 CYP19A1 PLA2G4D PPP1R14D SPG11 SLC12A1 GOLGA6L7 PPCDC CAPN3 NEIL1 EHD4 CCDC32 MAPK6 DNAJC17 MPI DENND4A OR4M2 REC114 MAGEL2 PLA2G4F TMEM266 JMJD7 RFX7 CDAN1 BNIP2 FRMD5 VPS39 GOLM2 CTDSPL2 ENTREP2 MYO1E SNAP23 TYRO3 SLC24A1 SRP14 RHOV LCMT2 RSL24D1 DLL4 TRPM7 DUOX2 MAN2C1 THBS1 NSMCE3 TEX9 TMOD3 FAM219B KNSTRN WDR76 LEO1 STARD9 LACTB UACA VPS18 COPS2 SPTBN5 PIAS1 USP3 IVD ISLR2 CLN6 PPIP5K1 GABRG3 CIAO2A TERB2 CATSPER2 PLEKHO2 RPAP1 LTK GOLGA6L1 PARP6 SPRED1 HCN4 TTBK2 RNF111 PLA2G4B RTF1 CLPX THAP10 USP50 PDIA3 TMEM62 CSK BAHD1 MYO5A SMAD6 NOX5 DNAAF4 IMP3 MTMR10 CHRNA7 UBE2Q2 PATL2 KIF23 RPP25 CORO2B SNURF CCNDBP1 LIPC PKM ATP8B4 EMC4 SLC51B CPLX3 DPH6 FBN1 THSD4 GOLGA8J MYO5C INSYN1 ZSCAN29 NPAP1 CKMT1B SLTM GLDN BMF KNL1 MYO9A GCHFR CDIN1 CALML4 GOLGA6L22 MNS1 PLCB2 SPG21 ZWILCH HACD3 POLR2M CELF6 EDC3 TMEM87A IGDCC4 NUTM1 MEGF11 CCNB2 SLC30A4 GJD2 FBXO22 IQCH PARP16 SPINT1 INO80 PHGR1 TRIM69 POTEB3 GOLGA8B LCTL PDCD7 ARID3B ISLR PAK6 GOLGA8H MTFMT SERINC4 HIGD2B ATOSA CGNL1 MYEF2 SPPL2A SCAMP5 MAPKBP1 C2CD4A PPIB CKMT1A TJP1 TUBGCP5 GOLGA8S ANKDD1A SNAPC5 CSNK1G1 HERC1 FEM1B MAP2K1 HYPK DISP2 USP8 NEDD4 RAB8B ZFYVE19 TMCO5A ARPP19 LOXL1 SENP8 SERF2 MAP1A BCL2L10 AFG2B CTXN2 SEMA6D RORA GOLGA8A IGDCC3 CHP1 SCAMP2 PAQR5 SLC24A5 PRMT2IP EIF2AK4 ANKRD63 SHC4 WDR72 GABPB1 MAP2K5 BUB1B CCDC33 CEP152 TBC1D21 CIMAP1C DAPK2 DMXL2 ACTC1 FAN1 CHAC1 GATM TLN2 GOLGA8F SLC12A6 LRRC57 TRPM1 APH1B SNRPN C2CD4B ISL2 ZNF609 CHST14 ELL3 C15orf61 LPCAT4 SNX33 SQOR SMAD3 RPL4 SNX22 CSPG4 FGF7 INTS14 RAB27A GOLGA6L6 MAPDA PLA2G4E TP53BP1 LYSMD2 INAFM2 SCG3 FOXB1 RAB11A CHRFAM7A TRIP4 COMMD4 RASGRP1 GOLGA8G ULK3 GREM1 NDN ANP32A PRTG SECISBP2L MEIS2 OTUD7A EID1 GABRB3 GALK2 GOLGA8K CA12 COXFA4L3 AQP9 DUOX1 GCNT3 ADPGK SNUPN FSIP1 DIS3L LARP6 FAM81A AQR KLF13 GOLGA8N NR2E3 NPTN CYP1A2 GOLGA6C GOLGA6D TCF12 SPESP1 SKOR1 AP4E1 GOLGA6A TGM5 COX5A DPP8 GRAMD2A CCPG1 EIF3J MKRN3 OIP5 TSLIG3B CYP11A1 FAM227B ARIH1 TIPIN BLOC1S6 FBXL22 AAGAB POTEB HAUS2 ETFA OR4N4 ONECUT1 PML MYZAP ARHGAP11A SLC27A2 SIN3A SEMA7A SLC28A2 POTEB2 GOLGA8T GABRA5 BBS4 NEO1 B2M RPLP1 NDUFAF1 SORD ANXA2 PIERCE2 DUOXA2 PIGBOS1 GOLGA8M GPR176 UBE3A ZNF280D CCDC9B PIF1 CLK3 HERC2 EPB42 PGBD4 RASL12 JMJD7-PLA2G4B UNC13C MGA ZNF770 UBL7 UBR1 TGM7 ARHGAP11B GLCE PTPN9 PYGO1 RPS27L LDHAL6B LRRC49 KBTBD13 GOLGA8O SCAPER CYP1A1 PCLAF RPUSD2 GNB5 CD276 GOLGA6L2 HEXA MFAP1 GOLGA8R TMOD2 ITPKA RMDN3 GTF2A2 CILP TPM1 ALDH1A2 EXD1 AVEN MINDY2 GOLGA6B RYR3 TLE3 C15orf62 ITGA11 PIGB TIPE3 STRC STRA6 GANC NRG4 ZNF106 SCG5 STOML1 BUB1B-PAK6 ADAM10 UBAP1L SNX1 NOP10 ICE2 APBA2 TMEM202 CYFIP1 NUSAP1 NIPA1 VPS13C

Column: DataSheet_3.xlsx-Table_S3_MGCS2_del_genes-6q14_3
Genes (188): SMPD2 SMIM8 SLC17A5 ARMC2 CASP8AP2 NT5DC1 QRSL1 CEP57L1 MTO1 ZBTB24 FABP7 CD164 LCA5 VGLL2 MARCKS GJA10 RARS2 OSTM1 IMPG1 CNR1 POU3F2 PM20D2 FIG4 BCKDHB SLC35A1 CDK19 CDC50A PRDM1 SERINC1 BEND3 RIPPLY2 LAMA4 TSPYL4 SMPDL3A CEP162 HDAC2 GRIK2 PDSS2 REV3L FUT9 TRAPPC3L TENT5A POPDC3 MMS22L TPBG DDX43 MCM9 HTR1B SCML4 PHIP MCHR2 DDO RRAGD GPRC6A SH3BGRL2 MYO6 CLVS2 DSE TSTD3P CD24 PNRC1 CCNC PRSS35 IBTK SLC22A16 RWDD2A FBXL4 CCN6 SIM1 LYRM2 RWDD1 HACE1 AFG1L SNAP91 METTL24 FILIP1 RSPH4A POPDC1 HTR1E OOEP PPIL6 RPF2 SLC16A10 MICAL1 C6orf163 ATG5 DCBLD1 ASCC3 EEF1A1 HMGN3 NDUFAF4 GABRR2 RNGTT SYNCRIP FAM162B FAXC COX7A2 GJA1 MRAP2 RFPL4B PGM3 FAM229B FHL5 SPACA1 ASF1A AMD1 GOPC CFAP206 RFX6 CGAS CGA SLC60A2 AKIRIN2 PNISR GJB7 PKIB UFL1 LIN28B TTK CALHM4 CALHM6 HS3ST5 TBC1D32 KLHL32 MANEA PLN FRK TBX18 ZUP1 COL12A1 SRSF12 GABRR1 NUS1 NT5E TUBE1 ZNF292 GTF3C6 COL10A1 KHDC3L ME1 CD109 IRAK1BP1 GPR63 BACH2 SEC63 SNX14 CYB5R4 FOXO3 KHDC1 ROS1 DOP1A GPR6 SOBP MAN1A1 NR2E1 PRDM13 ANKRD6 FAM184A WASF1 USP45 DPPA5 SNX3 RTN4IP1 MAP3K7 UBE2J1 TRAF3IP2 CDC40 ELOVL4 MTRES1 UBE3D EPHA7 CEP85L PREP COQ3 KCNQ5 SLC35F1 HSF2 KPNA5 SENP6 MEI4 ORC3 MDN1 AK9 CALHM5 TSPYL1 SESN1 FYN KHDC1L

Column: DataSheet_3.xlsx-Table_S3_MGCS2_del_genes-3p14_1_1
Genes (9): FRMD4B ARL6IP5 LMOD3 UBA3 SUCLG2 TAFA4 EOGT TAFA1 TMF1

Column: DataSheet_3.xlsx-Table_S3_MGCS2_del_genes-3p21_31
Genes (249): ITIH1 IMPDH2 CCK SLMAP CYB561D2 SELENOK HHATL KIF15 MYL3 LYZL4 SS18L2 DENND6A CDC25A FAM107A MANF SETD2 UQCRC1 ZNF197 CEP15 TCTA PDE12 TMIE RAD54L2 CCDC13 IQCF5 FBXW12 RASSF1 CDCP1 CCR2 UBA7 CACNA1D CXCR6 RBM6 HIGD1A C3orf18 GLT8D1 APPL1 ABHD6 PTH1R SPCS1 NISCH BAP1 RPL29 FAM3D C3orf62 TLR9 SEC22C ATRIP RHOA PPM1M ACTR8 IFRD2 ZNF589 GRM2 SEMA3F KLHDC8B ZNF501 ANO10 SLC38A3 SLC25A20 CYP8B1 FHIT ZKSCAN7 RBM15B TUSC2 TNNC1 ELP6 DHX30 CCR9 ZNF445 NICN1 TGM4 PARP3 DNAH12 CHDH TMA7 P4HTM CLEC3B AMIGO3 UCN2 KRABD1 CIMIP7 CSPG5 ZBTB47 LSMEM2 SCAP CRIPTO CACNA2D2 KIF9 LTF FLNB ZNF502 MST1 DALRD3 GNAI2 GASK1A ARIH2 ITIH3 SPATA12 GNAT1 PDHB TREX1 RNF123 ARHGEF3 MON1A RFT1 DNASE1L3 PRSS50 ZNF662 XCR1 CCDC66 PHF7 ABHD14B NCKIPSD TOPAZ1 HYAL1 GMPPB PFKFB4 PRKCD TRAK1 ALS2CL VIPR1 RRP9 LARS2 CELSR3 HEMK1 KCTD6 NBEAL2 ZNF660 ZNF852 ZNF35 NKTR DCP1A RPP14 ACKR2 IQCF6 RTP3 CCRL2 INKA1 ACOX2 CCDC51 ZDHHC3 TEX264 BSN USP19 LRTM1 CCDC71 WNT5A POMGNT2 IP6K1 DUSP7 FYCO1 CADPS IL17RD CAMKV SPINK8 KLHL18 UQCC5 HYAL3 HYAL2 AMT LIMD1 FEZF2 POC1A TASOR MAP4 TRAIP STIMATE-MUSTN1 HESX1 TCAIM IQCF2 APEH SHISA5 TWF2 COL7A1 STIMATE CDHR4 IP6K2 PXK LRRC2 PTPRG NME6 WDR6 SFMBT1 CISH SMARCC1 SEMA3B LAMB2 CACNA2D3 ABHD14A-ACY1 DCAF1 TMEM42 EXOSC7 STAB1 ALAS1 ITIH4 LZTFL1 WDR82 ARF4 PRKAR2A SNRK ACY1 GPX1 CFAP20DC ASB14 NPRL2 MST1R TMEM115 PBRM1 TMEM89 SACM1L CAMP MUSTN1 KLHL40 IQCF1 DAG1 PCBP4 CCR5 ULK4 NT5DC2 IQCF3 IHO1 CCDC12 QRICH1 MAPKAPK3 KIAA1143 DOCK3 GNL3 SLC26A6 TMEM158 ERC2 ZMYND10 USP4 CCR3 ABHD5 SLC6A20 PLXNB1 RBM5 IL17RB NEK4 GPR62 NDUFAF3 TKT DNAH1 PTPN23 CCR1 SEMA3G GLYCTK ABHD14A

Column: DataSheet_3.xlsx-Table_S3_MGCS3_amp_genes-5q35_3
Genes (64): RMND5B GRK6 ZNF354A PROP1 NSD1 RGS14 MGAT4B MXD3 TMED9 OR2Y1 ZNF346 ZNF354C SNCB LTC4S SLC34A1 F12 MAML1 ZFP2 FLT4 FAM193B PRR7 CLK4 FGFR4 SQSTM1 CBY3 EIF4E1B RNF130 UNC5A LMAN2 RASGEF1C UIMC1 CANX ZNF354B COL23A1 NHP2 RUFY1 MRNIP TBC1D9B N4BP3 FAM153A RAB24 PRELID1 DBN1 ADAMTS2 DOK3 PHYKPL GFPT2 MGAT1 HNRNPH1 ZNF879 GRM6 SCGB3A1 PFN3 B4GALT7 ZFP62 ZNF454 HK3 MAPK9 CNOT6 PDLIM7 HNRNPAB DDX41 GMCL2 TSPAN17

Column: DataSheet_3.xlsx-Table_S3_MGCS3_amp_genes-3q26_32
Genes (7): PIK3CA KCNMB2 KCNMB3 GNB4 ZMAT3 MFN1 ZNF639

Column: DataSheet_3.xlsx-Table_S3_MGCS3_amp_genes-5q15
Genes (10): ARSK SKIC3 FAM81B GLRX GPR150 RHOBTB3 PCSK1 RFESD SPATA9 ELL2

Column: DataSheet_3.xlsx-Table_S3_MGCS3_amp_genes-3q26_2
Genes (14): MYNN SAMD7 LRRC31 ACTRT3 SEC62 PRKCI GPR160 SKIL MECOM PHC3 LRRIQ4 LRRC34 SLC7A14 CLDN11

Column: DataSheet_3.xlsx-Table_S3_MGCS3_amp_genes-5q23_2
Genes (11): SNX24 LOX FTMT PRDM6 SNX2 SNCAIP SRFBP1 PPIC CEP120 CSNK1G3 ZNF474

Column: DataSheet_3.xlsx-Table_S3_MGCS3_amp_genes-14q13_2
Genes (19): FAM177A1 SPTSSA NFKBIA SLC25A21 MBIP EAPP PAX9 CFL2 BRMS1L RALGAPA1 PRORP INSM2 NKX2-1 PSMA6 SNX6 NKX2-8 BAZ1A SRP54 PPP2R3C

Column: DataSheet_3.xlsx-Table_S3_MGCS3_amp_genes-5q22_3
Genes (11): TMED7-TICAM2 TMED7 LVRN FEM1C SEMA6A AP3S1 TICAM2 COMMD10 ARL14EPL ATG12 CDO1

Column: DataSheet_3.xlsx-Table_S3_MGCS3_amp_genes-2q32_1
Genes (199): SP3 RAPH1 PLCL1 PLEKHA3 BOLL HOXD13 AGPS TRAK2 GLS FASTKD1 EVX2 BMPR2 ASNSD1 TYW5 SLC25A12 INPP1 MSTN ITGA4 CDK15 NUP35 CD28 ICOS SCRN3 DHRS9 GALNT3 MARS2 CHN1 HAT1 BBS5 METTL5 MFSD6 GTF3C3 SUMO1 DLX1 NEUROD1 FTCDNL1 HSPE1 ITPRID2 SCN3A HECW2 SLC40A1 CHRNA1 METAP1D MAP3K20 PPIL3 ATF2 HOXD12 RFTN2 ZNF804A TTN GPR155 SGO2 NAB1 SF3B1 HOXD3 ANKAR WDR75 NBEAL1 NCKAP1 B3GALT1 HOXD1 COQ10B XIRP2 STK17B PDE1A PARD3B SP5 FSIP2 HOXD10 TMEFF2 ANKRD44 C2orf69 CYBRD1 HOXD4 NRP2 WDR12 LRP2 PDK1 FKBP7 CCDC141 PGAP1 TLK1 ATP5MC3 CARF TTC21B CATSPERT KCTD18 FAM117B CERS6 BZW1 HSPD1 OSBPL6 CASP10 CERKL CLK1 HSPE1-MOB4 PPP1R1C STAT4 PDE11A NFE2L2 CDCA7 STAT1 KLHL23 SLC38A11 RAPGEF4 G6PC2 ZSWIM2 SCN2A PRKRA FZD7 PMS1 OLA1 UBE2E3 COL5A2 DNAH7 CYP20A1 CASP8 NDUFB3 TMEM237 FRZB ORMDL1 ABI2 HNRNPA3 DUSP19 DCAF17 NABP1 DNAJC10 GAD1 UBR3 SSB CSRNP3 CCDC150 ORC2 NOSTRIN KLHL41 NOP58 CAVIN2 OSGEPL1 HOXD11 COL3A1 MYO3B FLACC1 CFAP210 ALS2 HYCC2 HIBCH SCN7A NIF3L1 SCN1A MTX2 ERICH2 ZC3H15 C2orf66 SPC25 AKAP19 DYNC1I2 STK39 AOX1 RBM45 WIPF1 SP9 GORASP2 MOB4 MYO1B ABCB11 ITGA6 FAM171B ICA1L NEMP2 MPP4 STRADB TFPI GULP1 CFLAR CALCRL DLX2 PHOSPHO2 SLC39A10 SESTD1 IFT70A KIAA2012 CWC22 SCN9A METTL8 CIRSR ZNF385B SPATS2L ITGAV HOXD8 GRB14 CTLA4 FIGN PPIG SATB2 HOXD9 PHOSPHO2-KLHL23 PJVK LNPK COBLL1

Column: DataSheet_3.xlsx-Table_S3_MGCS3_amp_genes-3q23
Genes (5): PLS1 XRN1 ATR PCOLCE2 TRPC1

Column: DataSheet_3.xlsx-Table_S3_MGCS3_del_genes-3p21_1
Genes (18): ITIH4 STAB1 DNAH1 UQCC5 SEMA3G GLT8D1 BAP1 GNL3 ITIH3 ITIH1 NT5DC2 PBRM1 NEK4 NISCH PHF7 TNNC1 SPCS1 GLYCTK

Column: DataSheet_3.xlsx-Table_S3_MGCS3_del_genes-2q37_1
Genes (177): ASB18 ALPI PTMA HJURP RAB17 UGT1A6 SGPP2 PTPRN NYAP2 MAB21L4 NEU2 IRS1 ING5 ERFE STK25 FAM124B TWIST2 AP1S3 ANO7 DAW1 EPHA4 COPS9 MOGAT1 DES HDLBP RBM44 PDCD1 GMPPA RAMP1 SPHKAP OBSL1 CHPF DRC11 DNPEP MRPL44 OR6B3 SCLY ARL4C GPC1 ASB1 UGT1A1 ESPNL COL4A4 ARMC9 NDUFA10 CNPPD1 CCL20 ASIC4 SP110 ZFAND2B NGEF TRIP12 TUBA4B RNPEPL1 SH3BP4 THAP4 GBX2 ACSL3 DNER TEX44 PRLH UBE2F SNORC CHRNG PER2 KLHL30 PAX3 IHH ANKZF1 MFF KCNJ13 MTERF4 OR6B2 COL6A3 EFHD1 B3GNT7 SP100 HTR2B ILKAP GLB1L SLC19A3 PPP1R7 ATG4B CFAP65 SNED1 NEU4 NPPC CAPN10 CRYBA2 ATG16L1 PRSS56 SPEG AGFG1 PDE6D PASK RESP18 CHRND TMEM198 SLC16A14 AGXT SP140 LRRFIP1 COL4A3 GIGYF2 ANKMY1 HES6 C2orf72 UGT1A5 FARSB SAG NUCLEOLIN INHA MROH2A ALPP PSMD1 SPP2 AQP12A MLPH ACKR3 UGT1A10 DOCK10 D2HGDH FBXO36 RETREG2 FARP2 RTP5 DIS3L2 ECEL1 GAL3ST2 UGT1A4 ALPG UGT1A3 RHBDD1 TM4SF20 PID1 TRPM8 UGT1A7 CUL3 SP140L UGT1A9 USP40 UGT1A8 ITM2C SLC4A3 OTOS NMUR1 COPS7B DGKD EIF4E2 COPS8 INPP5D CAB39 ATG9A DNAJB2 STK16 BOK FEV SPATA3 IFT54 GPR35 ABCB6 AGAP1 STK11IP SCG2 NHEJ1 DTYMK AQP12B KCNE4 GPR55 SERPINE2 HDAC4 SLC23A3 KIF1A TUBA4A WDFY1 TIGD1 DUSP28

Column: DataSheet_3.xlsx-Table_S3_MGCS3_del_genes-8p12
Genes (243): GTF2E2 DNAJC5B CALB1 KAT6A GOLGA7 MBOAT4 ARFGEF1 TCF24 ADAM9 POMK CYP7A1 MMP16 CHMP4C PLAG1 FZD3 ZFHX4 TPD52 CRH PBK PDE7A PKIA DUSP4 E2F5 GGH TGS1 ZMAT4 PSKH2 TERF1 NECAB1 PIP4P2 STAR TCIM LACTB2 IL7 XKR9 UBXN8 SLCO5A1 CA8 RAB2A INTS9 HTRA4 UNC5D LRRC69 CSPP1 ZBTB10 CNGB3 AP3M2 SARAF CCDC25 LYPLA1 SOX17 MRPL15 MRPS28 SLC20A2 MCM4 NUGGC OSGIN2 POTEA TRAM1 ST18 CA13 MOS SLC26A7 KCNU1 RGS20 DECR1 CPA6 IMPA1 BPNT2 CA1 GINS4 IKBKB ADGRA2 IDO2 LYN C8orf89 TMEM70 FAM110B SDR16C5 LSM1 RRS1 FABP5 BRF2 TMEM68 RPL7 ADHFE1 MCMDC2 RPS20 CHCHD7 DCAF4L2 NKAIN3 STAU2 CA3 IDO1 ASH2L ARMC1 PEX2 HOOK3 PENK ADAM32 UBXN2B RALYL ADRB3 TOX STMN2 VCPIP1 ADAM2 COPS5 C8orf88 HEY1 LEPROTL1 TACC1 ATP6V1H ESCO2 CPNE3 BAG4 LETM2 PREX2 FBXO16 NBN CNBD1 HNF4G CHRNA6 C8orf34 RUNX1T1 NRG1 GSR ZNF395 MYBL1 HMBOX1 POFUT3 RDH10 PLAT PPDPFL RNF122 RB1CC1 LY96 NPBWR1 WRN ZC2HC1A PLPP5 UBE2W BHLHE22 ASPH GPAT4 NSMAF PRDM14 SNX16 NCOA2 SMIM19 SFRP1 ATP6V0D2 CEBPD XKR4 ELP3 RBIS SGK3 GOT1L1 JPH1 TRIM55 ZFAND1 YTHDF3 NKX6-3 CA2 KIF13B PXDNL ANK1 CLXN SDCBP DCTN6 SNAI2 PCMTD1 WWP1 FABP9 CLVS1 CRISPLD1 TM2D2 SLC10A5 ADAM18 RBPMS HGSNAT FNTA OPRK1 FABP12 PAG1 ZNF704 FGFR1 POLB EIF4EBP1 TTI2 ZNF703 PRKDC DKK4 MSC PURG CHD7 EYA1 TEX15 CHRNB3 MAK16 C8orf44-SGK3 PLEKHA2 MTFR1 PNOC FABP4 THAP1 ELOC TTPA CYP7B1 PPP1R42 UBE2V2 PLPBP ERLIN2 SMIM18 RP1 TRPA1 SBSPON PMP2 EXTL3 NSD3 RNF170 OTUD6B SCARA3 DDHD2 LRRCC1 TMEM64 SLC7A13 RMDN1 TCEA1 PPP2CB SCARA5 SPIDR ALKAL1 KCNB2 VDAC3 RIPK2 SULF1 DUSP26 RAB11FIP1 GDAP1 SNTG1 PI15 VXN

Column: DataSheet_3.xlsx-Table_S3_MGCS3_del_genes-6q27
Genes (103): ARID1B ULBP3 TFB1M UST PHF10 GINM1 QKI SNX9 C6orf118 SLC22A2 RNASET2 RAET1L TMEM181 SYTL3 WDR27 THBS2 MYCT1 SYNJ2 FRMD1 SMOC2 PRKN ZC3H12D CNKSR3 SERAC1 OPRM1 CCDC170 PPP1R14C CCR6 AFDN UNC93A RPS6KA2 RAET1E MPC1 PPIL4 PNLDC1 SLC22A1 MTHFD1L TULP4 FAM120B GTF2H5 GPR31 CEP43 ESR1 FNDC1 FBXO5 PRR18 ULBP1 SLC22A3 EZR SFT2D1 TAB2 SOD2 TCP1 PDCD2 PACRG KATNA1 TIAM2 IPCEF1 NUP43 ULBP2 WTAP ZBTB2 CLDN20 TBXT TAGAP RMND1 TTLL2 PDE10A KIF25 MTRF1L IGF2R PSMB1 VIP TMEM242 DCPH1 MAP3K4 MRPL18 DACT2 AGPAT4 AKAP12 PCMT1 PLEKHG1 C6orf120 ERMARD LATS1 LRP11 RGS17 RSPH3 LPA RAET1G DLL1 TBP DYNLT2 IYD PLG NOX3 MAS1 DYNLT1 ACAT2 ZDHHC14 SCAF8 SUMO4 SYNE1

Column: DataSheet_3.xlsx-Table_S3_MGCS3_del_genes-1q42_3
Genes (212): DESI2 PCNX2 FSAF1 WDR64 OR1C1 NID1 H3-3A OR2T34 CNIH4 SLC35F3 BECN2 ARF1 LEFTY1 KCNK1 AHCTF1 OR2T11 OR2M3 TLR5 OR2L8 EDARADD NVL PARP1 EXOC8 GALNT2 LGALS8 ITPKB MAP10 MAP1LC3C AIDA ADSS2 FMN2 PSEN2 RHOU OR2B11 ARID4B OR2T10 LYPD8 OR2L2 TRIM58 GPR137B CHML ZBTB18 SLC30A10 ESRRG RYR2 PRSS38 OR2M5 EPHX1 ZP4 GREM2 TAF5L ACTN2 LBR HNRNPU HLX KIF26B SIPA1L2 EGLN1 WNT3A CNIH3 GPATCH2 RRP15 MAP3K21 IRF2BP2 CAPN2 B3GALNT2 COA6 LIN9 ZNF496 TBCE EXO1 MARK1 ACTA1 RBM34 GGPS1 CEP170 OR2T29 RNF187 RAB3GAP2 IBA57 LEFTY2 TRIM17 CHRM3 CAPN8 OR2T1 DUSP10 OR2M4 NTPCR DISC1 ACBD3 OR2T33 TTC13 TRIM67 CDC42BPA OPN3 CAPN9 OR2T5 SH3BP5L CCSAP ZNF124 CATSPERE FH SNAP47 GUK1 CCDC185 OR2G2 EPRS1 OR14I1 DRC8 MT1HL1 HEATR1 SMYD3 ZNF670 JMJD4 OR14A16 ZNF669 KCTD3 OR2L3 C1orf115 OR2G3 H2AC25 PGBD5 OR14C36 MRPL55 OR2T3 OR2W3 TMEM63A TGFB2 OR11L1 COQ8A OR2C3 C1orf35 LYST BROX RGS7 OR6F1 NUP133 TAF1A ZNF692 OR2G6 SRP9 TFB2M DNAH14 OR2T2 MIXL1 FAM89A GNPAT OR2L13 COG2 IARS2 OR2AK2 TARBP1 HHIPL2 SUSD4 OR2L5 STUM PLD5 GCSAML COX20 GJC2 ABCB10 SCCPDH RAB4A C1orf198 ZNF672 OR13G1 ENAH VN1R5 AGT WDR26 OR2T35 SPATA17 MTR ERO1B SPRTN URB2 ZNF695 SPMIP3 OBSCN H3-4 DISP1 AKT3 NLRP3 OR2T12 MIA3 KMO LYPLAL1 PYCR2 ARV1 FBXO28 BPNT1 TOMM20 DEGS1 TRIM11 PGBD2 TSNAX OR2T4 SDE2 USH2A GNG4 SDCCAG8 CNST TP53BP2 OR2T27 OR2T6 FAM177B H2BC26 OR2T8 WNT9A OR2M2 ZNF678 OR2M7

Column: DataSheet_3.xlsx-Table_S3_MGCS3_del_genes-3p14_3
Genes (10): DNAH12 ARF4 HESX1 IL17RD APPL1 ARHGEF3 TASOR SPATA12 ASB14 PDE12

Column: DataSheet_3.xlsx-Table_S3_MGCS3_del_genes-3p14_2_1
Genes (24): FLNB SNTN PDHB FEZF2 FHIT CFAP20DC PRICKLE2 ATXN7 FAM107A FAM3D ACOX2 CEP15 THOC7 DNASE1L3 C3orf49 SYNPR PTPRG KCTD6 PSMD6 RPP14 ADAMTS9 CADPS PXK ABHD6

Column: DataSheet_3.xlsx-Table_S3_MGCS3_del_genes-11q24_3
Genes (979): OR4D6 NDUFV1 BIRC3 UPK2 NDUFC2-KCTD14 RTN4RL2 OR5AK2 PHOX2A UBASH3B OR8A1 OTOG ATG2A CEP295 CSRP3 DCUN1D5 CCDC82 SLC22A10 SIK2 OR5AS1 VWCE OR5B12 KBTBD3 MRPL11 CENATAC FXYD2 FZD4 CHRM1 UNC93B1 ALG8 TMEM134 OR8B12 SNX19 DNAJC4 FAU HARBI1 PPME1 RAB30 PGA3 UBE4A APLNR OR8G5 OR8K3 HTATIP2 CLPB POU2AF1 CWC15 CD3D UBE2L6 HTR3B BKGD FDXACB1 ARHGAP1 RPS25 RAG1 MMP27 ATM ACY3 SIAE GDPD5 KLC2 GTF2H1 ABCC8 OR5AP2 DYNC2H1 RNF169 PIH1D2 CRTAM FAT3 CDCA5 CASP5 OR5L2 ZP1 SF3B2 CNTN5 PPFIA1 DBX1 CASP1 NLRX1 SELENOH OR5AN1 NHERF4 CD44 NUDT8 OR5W2 NKAPD1 ANKRD13D ARL14EP SAA2 OR8D4 CCDC83 NTM TRIM49C MRGPRX2 TBC1D10C SCGB1D2 C11orf98 PAFAH1B2 CREB3L1 ADAMTS8 APOA5 BBS1 VSTM5 CKAP5 FSHB OR4C3 DDB2 PHLDB1 OR8D1 MED17 NCAM1 UVRAG SPDYC LRP5 MMP3 HPS5 RASGRP2 CD3G CLDN25 OR4C46 API5 LRRC55 DDIAS LRRN4CL TSG101 OR10G9 BARX2 CCS YPEL4 NEU3 OR8K5 NELL1 C2CD2L MAML2 THRSP PYGM KRTAP5-11 OR4D10 GLYAT NRGN GNG3 CASP12 OR4S1 OR8U3 FGF4 OR5I1 TMEM123 CYB561A3 MAJIN TAGLN USP28 B4GAT1 TSKU OR1S1 KIF18A ARHGEF17 TAF1D TRAPPC4 ABCG4 SVIP KRTAP5-10 CCDC87 TMEM109 ME3 UBTFL1 PGA4 OR10G7 GSTP1 MAP4K2 PUS3 ACAT1 LIN7C OR5M1 C11orf52 KLHL35 BDNF ALKBH3 KCNA4 CATSPERH SLC35F2 DEPDC7 FJX1 EIF1AD POLA2 MTMR2 ARHGAP32 GPR83 OR5B21 MCAM CDON LMO2 GAB2 PEX16 SART1 ST3GAL4 PGR MRPL21 PRG2 GRIK4 STIP1 ACER3 FXYD6-FXYD2 HMBS NUMA1 RCN1 SERGEF CTSF MRE11 P2RY6 TCIRG1 TPCN2 SLC36A4 PCSK7 OR4A5 OR8H3 HSPB2 CHRDL2 C11orf97 BEST1 MYOD1 OR5D18 FIBP LARGE2 TMEM126B OR5D14 CCDC73 OR4S2 CD5 MS4A10 RPS6KB2 TRIM49D1 SMTNL1 OR4C15 B3GNT6 ANO5 PSMC3 MTA2 ARAP1 OR5M3 OR9Q2 RPUSD4 ALDH3B1 BIRC2 TRIM48 IZUMO1R EML3 PATE4 KMT2A SF1 EFEMP2 MED19 MISFA CATSPERZ DEFB108B ZBTB16 FOLH1 NXPE4 SLC37A2 CPSF7 OR8G1 OR6X1 PPP2R5B LTBP3 CADM1 FOXRED1 ACCS TRIM77 PACSIN3 GPR137 NNMT MMP10 MMP1 MRGPRX4 SYT13 GRIA4 RNF26 CD248 SPCS2 BSCL2 DLG2 COA4 HYOU1 LRRC32 MSANTD2 CABP4 FKBP2 NARS2 HIKESHI DRD2 CLMP TTC12 NECTIN1 LAYN PTPMT1 SLC25A45 KCTD14 HTR3A PLAAT3 FAM168A TRIM64 OR5M11 ANGPTL5 TIRAP SLC39A13 UEVLD MRPL16 TRIM49B TRPT1 UCP3 MTNR1B KRTAP5-8 VSIG2 DCDC1 CXCR5 OSBP MUS81 KCTD21 SLC17A6 PPP2R1B SLC29A2 ROM1 ATP5MG TRIM44 APOA1 STX5 EEF1G PAK1 KCNJ11 KCNC1 TESMIN OR4C16 FAM181B TPBGL OR5A2 TRIM29 NAT10 PCF11 ANO1 SRPRA SCGB2A2 WNT11 OR5F1 RAB39A DDX6 CSKMT OR5J2 LIPT2 COX8A C11orf91 OR8H2 RAPSN FADD WT1 MTCH2 SLC22A6 DEUP1 OR5D13 TREH PRDX5 HINFP CTNND1 POGLUT3 CUL5 OR5A1 PLAAT4 MYEOV PTPRJ OR5B3 NAV2 NFRKB PTPN5 TMEM216 NAALAD2 MPEG1 RCE1 GANAB MS4A13 SPTY2D1 CDC42BPG ALDH3B2 FXYD6 SIPA1 HNRNPUL2 SDHAF2 PDGFD LTO1 CDK2AP2 OR2AT4 CRY2 SCGB2A1 PLEKHB1 FAM111B FADS1 CREBZF POLR2G CEP126 SAAL1 QSER1 ASRGL1 SYT12 SLC22A11 LDHAL6A NDUFS8 LDHC TPH1 OR5B2 KBTBD4 OR4C13 SCGB1D1 APOA4 C1QTNF5 USP35 SLC5A12 RBM14 TRIM51 STARD10 RAG2 CSTF3 ELP4 STT3A ZNF202 NAA40 OR4D11 RAB3IL1 VEGFB NADSYN1 OR10G4 LAMTOR1 TOP6BL SAC3D1 CWF19L2 ALG9 CCDC15 EHF PRSS23 FOLR1 NPAT CHST1 SAA2-SAA4 CARNS1 PLAAT2 NAALADL1 C11orf71 TCN1 ACP2 H2AX TTC36 ZPR1 RHOD IL18BP EI24 OR4C6 OR5D16 ATL3 SNX32 PELI3 FANCF PATE3 TMEM223 UCP2 GLYATL2 FREY1 ZDHHC24 EHBP1L1 GRK2 BAD GLYATL1 DPF2 DAGLA FBXO3 DNAJB13 MDK FCHSD2 CAPRIN1 CPT1A SLC22A9 MMP20 CAPN1 MMP13 SYTL2 CFL1 FERMT3 FOSL1 CBL ANAPC15 TP53I11 KDM2A RPS6KA4 ABTB2 EED PRDM10 HIPK3 DIXDC1 IMMP1L MRGPRF REXO2 DNAJC24 TMEM86A INTS4 SRSF8 TCP11L1 SC5D RBM4 TYR ROBO3 MYRF OR10W1 VPS37C CHORDC1 CCDC34 OR8B2 CHRM4 PTGDR2 JAML ALKBH8 MAP6 FEN1 HEPHL1 OR4D5 TMPRSS13 RNF121 OR4B1 MPPED2 APLP2 AMOTL1 CCND1 LPXN LRTOMT LDHA OR10Q1 SORL1 CD3E SCGB1A1 CTSW SLC3A2 TRPC6 OOSP2 AP5B1 OR8B4 LRP4 MARK2 MRGPRX3 PRMT3 OR5M9 SLC43A1 SCGB1D4 KDM4D OR4A15 ETS1 ZC3H12C OAF KIRREL3 OR8I2 CD59 USP2 ANO3 OR4X1 TMEM132A CABP2 IGSF22 KCNJ5 B3GAT3 PAMR1 MSANTD4 MS4A8 TMPRSS5 OR9I1 OMP PDHX OR9G4 CSTPP1 TBX10 SPTBN2 POU2AF3 OR6Q1 LGR4 RTN3 POLD4 OR10AG1 MRPL49 CFAP68 RBM4B TMEM25 BSX OR8D2 ZNRD2 XRRA1 PAX6 GDPD4 ELF5 OR5T1 MMP8 DCPS OR5B17 CDC42EP2 RIN1 OR4A47 EIF3M SAA1 OR5M10 TMEM179B CRYAB TMX2 ZNHIT2 OR5M8 RAB38 LRRC4C ACTN3 CCDC88B DLAT TUT1 DDX25 RSF1 VWA5A LUZP2 CNIH2 MRGPRX1 OR10V1 SIDT2 THY1 MEN1 UQCC3 HEPN1 OR8B3 TRIM64B HOATZ NUP160 C11orf24 TRAF6 MAPK8IP1 TIMM10 USH1C MRPL48 P2RX3 MS4A6E TRIM64C KDM4E INTS5 MAP3K11 ENDOD1 ZBTB44 PICALM SLN ZDHHC13 FUT4 SYVN1 RPS3 GUCY1A2 MS4A18 SMCO4 TRIM49 MMP12 LRRC10B SLC22A24 METTL15 FRMD8 APOC3 OR5T2 NRXN2 DHCR7 PRRG4 EXPH5 MS4A3 CORO1B CHEK1 MMP7 STX3 KRTAP5-9 MYBPC3 OR8J1 ZFTA MS4A7 RNASEH2C SLC6A5 CD6 ADAMTS15 PLET1 FAM180B CNOT12 ELMOD1 CLNS1A EXT2 TMEM151A PTPRCAP PPP1R14B PANX3 OR8B8 ROBO4 KIAA1549L KAT5 BUD13 IL18 CCDC81 OR1S2 CFAP300 RNF214 DTX4 DPAGT1 C1QTNF4 SERPING1 NPAS4 SPI1 CCDC89 FTH1 EMSY PRCP PRDM11 AMBRA1 OR4C45 SLC43A3 OR8K1 DRC12 ARL2 PITPNM1 RBM7 ANKK1 KRTAP5-7 SSRP1 RAD9A GAL SHANK2 UBXN1 OR8U8 HEPACAM P4HA3 RDX LRFN4 IGHMBP2 VPS51 TMEM225 SLC22A12 FAM111A TTC17 CEP164 DDI1 MS4A6A TM7SF2 OR4A16 POLD3 PLCB3 BCO2 EHD1 KCNE3 OR4X2 SCN2B MRGPRD ZNF408 ESAM SIRAL1 LGALS12 TEX12 RELT RELA ATG16L2 TMEM45B CARD16 AGBL2 THAP12 TIMM8B TMEM135 TSPAN18 KCNK7 CNTF IFT46 LDLRAD3 OOSP1 GPHA2 PCNX3 FADS3 NXPE1 C11orf96 ST14 PDE2A CELF1 BCL9L NDUFC2 INPPL1 PC SLC35C1 FDX1 ZFP91 ZDHHC5 MS4A15 BTBD18 FGF19 P2RY2 NXPE2 TMEM126A AASDHPPT MS4A12 SPA17 PKNOX2 CLCF1 ARHGAP20 C11orf65 OR4C11 MPZL2 TRIM49D2 CASP4 SSH3 ARHGAP42 BBOX1 APIP SMIM35 OR9G1 CCDC179 DSCAML1 FIBIN ACCSL OR5L1 OVOL1 PATE1 DPP3 TTC9C NDUFS3 SESN3 OR5T3 PLAAT5 AIP BATF2 CCDC90B LBHD1 FLRT1 TP53AIP1 OR6M1 CTTN CATSPER1 NOX4 OR10S1 AAMDC MUC15 CAPN5 SLC22A25 KMT5B PRR5L KCNJ1 SLC37A4 MPZL3 FEZ1 HYLS1 MS4A2 OTUB1 COMMD9 SLC22A8 ZFPL1 F2 FOLR2 VPS11 BRMS1 PRPF19 POU2F3 ATG13 SNX15 DGAT2 NUDT22 OR4C12 OR8U1 SCN4B ARRB1 DDX10 TLCD5 PACS1 CHKA BTG4 AQP11 JRKL MADD MOGAT2 SLC15A3 HSD17B12 TMEM138 ESRRA E2F8 ZBTB3 TIGD3 PRG3 ZW10 RBM14-RBM4 FNBP4 MYO7A POU2AF2 C2CD3 GAS2 ARHGEF12 MS4A4A CD82 CCDC85B INCENP SPINDOC PATE2 C11orf86 OR4D9 RAB1B SAXO4 ACRV1 NR1H3 CTSC C11orf87 FOLR3 TECTA GAL3ST3 TMPRSS4 PPP1CA OR5AR1 PAAF1 OR10G8 PANX1 YAP1 NXF1 CARD18 PGA5 SCN3B MS4A1 OR4P4 MS4A14 BACE1 ANKRD49 GRAMD1B PHF21A PTS CAT CLP1 SIK3 SDHD FAM89B CEP57 SLC1A2 SAA4 IFTAP KCNK4 ARFGAP2 IL10RA GPR152 TMEM258 SYT7 PIWIL4 BANF1 TENM4 MS4A5 RAB6A FGF3 OR8J3 WDR74 FADS2 FOXR1 AHNAK TAF6L HSPA8 SCYL1 TMEM218 OR6T1 DRAP1 FYRD1 C11orf68 TRMT112 JHY DDB1 ALX4 BLID PPP6R3 DGKZ GRM5 OR9Q1 ANKRD42 CCDC86 RCOR2 PGM2L1 TKFC TSGA10IP TBCEL SLCO2B1 CST6 SERPINH1 YIF1A FAM76B FLI1 ARCN1 MACROD1 PATL1 OR8H1

Column: DataSheet_3.xlsx-Table_S3_MGCS3_del_genes-13q12_13
Genes (193): SERPINE3 PAN3 CYSLTR2 RNASEH2B LATS2 ZMYM5 COG3 WBP4 STOML3 FAM124A GJB2 FOXO1 SETDB2-PHF11 PRR20A XPO4 SKA3 RNF6 CCDC169 SMIM2 SLC46A3 WASF3 FNDC3A SLC25A30 KBTBD6 TNFSF11 CPAP INTS6 TRPC4 PCDH8 BRCA2 RCBTB1 CDADC1 EPSTI1 SUPT20H GPR12 MTRF1 MTIF3 PROSER1 RPL21 SPATA13 KL MRPS31 C13orf42 PHF11 CPB2 MTUS2 DNAJC15 GSX1 COG6 UFM1 C1QTNF9B ENOX1 SOHLH2 TUBA3C KPNA3 KBTBD7 LPAR6 NEK3 AKAP11 NEK5 CDX2 ATP7B N4BP2L1 MEDAG USP12 KCNRG SAP18 PRR20C PDX1 FAM216B STARD13 ATP12A SHISA2 TMEM272 DCLK1 HNRNPA1L2 TRIM13 MLNR WDFY2 MRPL57 C1QTNF9 TSC22D1 ELF1 LNX2 EBPL RGCC SMAD9 RXFP2 POMP MTMR6 LHFPL6 ALG5 AMER2 ALG11 RNF17 N4BP2L2 PSPC1 SACS DLEU7 EEF1AKMT1 CRYL1 FGF9 HMGB1 POLR1D RFC3 OLFM4 CNMD SLC25A15 RFXAP MAB21L1 GJB6 PDS5B SPRYD7 GTF2F2 ZMYM2 TPT1 DGKH FREM2 MED4 NHLRC3 GPALPP1 POSTN B3GLCT CCDC70 CDK8 NUDT15 CBY2 IFT88 LRCH1 IL17D MICU2 RB1 CCNA1 SLC7A1 ATP8A2 FLT3 ARL11 EXOSC8 ESD ZAR1L ZDHHC20 ZC3H13 VWA8 NBEA MIPEP CCDC169-SOHLH2 UBL3 CKAP2 RASL11A GJA3 SUCLA2 SUGT1 SPART TPTE2 FLT1 CCDC122 LCP1 USPL1 PRR20D CAB39L ERICH6B UTP14C NUP58 DHRS12 VPS36 RCBTB2 HTR2A ITM2B RUBCNL FRY SERP2 SETDB2 TNFRSF19 ALOX5AP SGCG MPHOSPH8 LRRC63 PRR20B SIAH3 NAA16 PARP4 HSPH1 KATNAL1 CSNK1A1L NUFIP1 KCTD4 GTF3A LACC1 TEX26 PABPC3 SERTM1 THSD1 URAD
